Gene lists read by software from the paper's tables and supplementary files (Rummagene). Names were converted to human gene symbols, whatever the organism studied; row order is not kept.

Genes (13): HNF1B CEL KCNJ11 NEUROD1 PAX4 HNF4A GCK KLF11 HNF1A BLK PDX1 ABCC8 INS
Column: dmj-2020-0214.nxml--Gene
Caption: associated with MODY have been reported in 14 genes, to date, as shown in **Table 1**  Related genes and associated clinical characteristics and treatments of MODYsHNF4ATransient neonatal hyperinsulinemic hypoglycemiaProgressive insulin secretory defectGCKTypically asymptomaticHNF1ARenal glycosuriaPDX1Overweight/obesity in someHNF1BRenal anomaliesUrogenital tract anomaliesPancreatic hypoplasiaNEUROD1KLF11CELFibrosis & lipomatosis → diabetesPAX4INSBLKABCC8KCNJ11APLL1

Paper: PMC7643597
